Paper: PMC11769989
Gene lists read by software from the paper's tables and supplementary files (Rummagene). Names were converted to human gene symbols, whatever the organism studied; row order is not kept.

Column: fnins-18-1524615.nxml-Table_1-Unnamed_0
Genes (6): CIART DBP NR1D1 PER1 PER2 PER3

Column: Table_1.XLSX-Table_S5-Symbols; Table_1.XLSX-Table_S5-Ensembl
Genes (549): A2ML1 ABCC8 ABCG2 ABHD3 ACO2 ACTG1 ACVRL1 ADAMTS17 ADGRG6 ADGRV1 ADPRHL1 AFAP1L2 AHNAK AHR AKR1C1 AKR1C2 ALG1 ALG14 AMOT AMPD2 ANGPT1 ANGPTL1 ANKRA2 ANKRD16 ANKRD24 ANKRD35 ANOS1 ANTXR1 AP3D1 APCDD1 APPL2 ARF1 ARHGAP39 ARHGEF10L ARHGEF26 ARL6IP5 ARMC10 ARMC5 ARPC1A ARPC5 ASB2 ATF5 ATP10B ATP6V0E2 ATP6V1E2 B3GALNT2 B3GLCT B4GALT3 BACE2 BAIAP2L2 BAIAP3 BCAN BKGD BSG BSPRY BTBD2 C2CD2L CABLES1 CACNA1G CACNB3 CAMKK1 CAND2 CAPN1 CAPN2 CARD11 CARMIL2 CAV1 CBFB CCDC74A CCDC88C CCNE1 CD302 CD34 CDC6 CDH11 CDH4 CDK16 CDT1 CFL1 CFTR CHAC1 CHPF CHRM1 CHRM4 CHRNA2 CHRNA7 CHST9 CIART CIB2 CLIC5 CLIP2 CLSPN CLUH CMC1 COA6 COL15A1 COL25A1 COL26A1 COL6A2 COMMD8 CORO2A CRACDL CRY1 CRY2 CTSO CTXN2 CTXND1 CUX2 CXCL14 CYGB CYYR1 DACH1 DAGLB DBNDD1 DBP DBX2 DCAF12L2 DCTPP1 DENND6B DEXI DGAT2 DGCR2 DHX35 DIXDC1 DKK2 DLL4 DMGDH DPAGT1 DPY19L2 DPY30 DRC4 DRD5 DTX3 DUSP4 DUSP6 DUSP7 EAF2 EBF1 ECM2 EEF1A2 EEF1E1 EFCAB13 EGR2 EIF3F ELAC2 ELK3 ELL EMCN EMILIN3 EMX1 ENKUR ENPEP ERC1 ETV1 ETV5 FAM163A FAM163B FAM167A FAM184B FAM221A FAM241A FAM241B FARS2 FAT1 FBLN7 FBRSL1 FBXO27 FBXO40 FFAR4 FGL2 FHL5 FHOD3 FITM2 FKBP9 FKRP FLACC1 FLI1 FLT1 FMO5 FNDC10 FNTA FRAT2 FRMD3 G6PD GABARAPL2 GADD45G GAL3ST3 GAS2L3 GCA GCNT1 GET1 GLRX GPC6 GPR150 GPR85 GPSM1 GREM2 GRIN2D GRM7 GSTM2 GTF2A2 HACD1 HGH1 HGS HHIPL1 HIRIP3 HLA-A HMGA1 HNMT HOMER1 HPCAL1 HRH1 HSF1 HTR1B HUNK IDH2 IFRD2 IFT140 IGF1 IGSF1 IGSF21 IGSF22 IL20RA IMP4 INTS15 ITPK1 JDP2 JPH3 JUND KANSL3 KCNH2 KCNH3 KCNH4 KCNJ8 KCNK9 KHDC1 KHDRBS2 KIAA1191 KIF17 KIF24 KLC2 KNDC1 L3MBTL2 LARS2 LGI4 LIX1 LONP1 LRP1 LRRC73 LRTM2 LSM10 LXN LYSMD1 LZTS3 MAGOH MAML3 MAN1A1 MAN2B2 MANEA MAPK12 MAPK4 MCF2L MCM2 MECOM MED24 MED29 MED7 MEPCE METTL1 METTL21A METTL24 METTL4 MGAT5B MGP MICOS10 MIGA2 MLX MMP24 MRAP2 MREG MTCL1 MXD4 MYBBP1A MYLIP MYOM1 NAA60 NAA80 NAIF1 NARF NCAN NEDD9 NFE2L3 NGEF NHERF2 NHS NIM1K NINJ1 NIP7 NIT1 NKAIN3 NOL6 NR1D1 NR1D2 NR4A3 NTAQ1 NUCB1 NUDT18 NUMBL OBSCN OBSL1 OCLN ODF2 OGFOD1 OPRL1 OSTC OTULINL P2RX6 P4HB PALM PARP3 PCDHA11 PCDHA13 PCDHA8 PCDHGB2 PCDHGB3 PCDHGB7 PCDHGC4 PDE7B PDLIM3 PDLIM5 PDZRN3 PER1 PER2 PER3 PFDN1 PHYHIP PIGP PIGQ PIGZ PIP4P2 PISD PLD6 PLEC PLEKHM2 PLXNB2 PNMA6F PNPLA6 PNPLA7 PODXL POGLUT3 POLR1D POLR2E POR POU3F4 PPL PRDX3 PRRT3 PRSS16 PSMA2 PTGR1 PTOV1 PTPRQ PWWP3B PXDN QPCT RAB27B RAB39A RAB40C RAD23A RADIL RASA3 RASSF4 RBM15B RCAN3 RCBTB2 RCC2 RCOR2 REEP2 RHBDF1 RIPK1 RIPOR3 RMC1 RNF125 RNF152 RNF170 RNF220 RNF40 ROPN1B RPTOR RRS1 RTN1 RTN4R RUSC1 RXFP1 RYR1 SAFB2 SAMD1 SAMD15 SAPCD2 SCARF2 SCOC SCYL1 SDF4 SELENOT SEPTIN9 SERPINE2 SESN2 SFT2D1 SGCG SGTA SH3BP5 SHC4 SHD SHE SHFL SHROOM3 SIGMAR1 SIRT3 SLC19A3 SLC22A25 SLC22A3 SLC25A53 SLC26A4 SLC29A4 SLC39A14 SLC40A1 SLC43A2 SLC67A1 SLC6A11 SLCO4C1 SMIM18 SMIM32 SMIM43 SMOX SMURF2 SNAPC4 SNCB SNX16 SPATA33 SPCS3 SPIRE2 SPRED1 SPTBN2 SPTLC3 SPX SRP19 SSTR2 SSTR3 ST8SIA6 STK35 STPG1 STRIP2 SUV39H1 SYNC TAF6 TAFA5 TBC1D10B TBX18 TCEA2 TDRD9 TECR TESK1 TEX30 TFAP4 THNSL2 THRA TIGD3 TLE1 TLR4 TLR6 TMEM11 TMEM132A TMEM132C TMEM132E TMEM175 TMEM177 TMEM215 TMEM35A TMEM41A TMEM53 TMEM59 TMEM64 TMEM68 TMLHE TMOD1 TMOD3 TMUB2 TNK2 TNS3 TONSL TPM4 TRAF5 TRAP1 TRIB2 TRIM28 TRIM5 TRIM54 TRIM69 TRPM4 TSNARE1 TSPAN33 TSSK4 TTLL12 TYW1B UBE2B UBE2L6 UCK1 UIMC1 UNC5A USF2 USP2 USP43 VARS1 VASN VCAN VCPKMT VSTM2B VSTM2L VSTM5 WBP2 WFS1 XAB2 XRCC1 XYLT2 YPEL3 YRDC ZBTB16 ZBTB45 ZBTB49 ZCCHC10 ZDHHC23 ZFAT ZFP36L2 ZFYVE21 ZFYVE28 ZNF208 ZNF213 ZNF215 ZNF35 ZNF469 ZNF516 ZNF543 ZNF641 ZNF746 ZNF773 ZNF777 ZNF831 ZNF844 ZNG1B

Column: Table_1.XLSX-Table_S6-Symbols
Genes (1003): AARS1 ABCG2 ABCG4 ABHD17C ABHD2 ABHD3 ABLIM2 ABLIM3 ABR ABTB1 ACACA ACLY ACOT1 ACOX3 ACSL5 ACTN1 ACTR5 ACVR1B ACVR2B ADARB2 ADCY1 ADCY8 ADCY9 ADCYAP1R1 ADNP ADRA1A ADTRP AGAP1 AGMAT AGO1 AGO4 AGPAT3 AHNAK2 AIFM3 AIMP2 AKAP1 AKAP7 AKAP8 AKNA ALKBH5 AMER1 AMIGO1 AMN1 AMOT AMZ1 ANGEL1 ANK1 ANK2 ANKDD1A ANKFY1 ANKRD11 ANKRD35 ANKRD62 ANXA11 ANXA3 APBA1 APLF APOL3 ARG2 ARHGAP24 ARHGAP26 ARHGAP32 ARHGAP35 ARHGAP39 ARHGAP9 ARHGEF11 ARHGEF17 ARHGEF2 ARNT2 ARPC3 ASPNAT ASTN1 ASTN2 ASXL1 ATF5 ATN1 ATP1A1 ATP2B4 ATP5MK ATP5PF ATP9A B3GALT2 B4GALNT1 BAHD1 BAIAP2L2 BAIAP3 BAZ2A BCL2 BCL6 BEND3 BHLHE40 BHLHE41 BLTP2 BLTP3A BMAL1 BORCS5 BRCC3 BRD1 BRD2 BRD3 BRD8 BRINP3 BTBD2 BTN3A3 C17orf107 C17orf113 C1QBP C1QTNF3 C20orf96 C2CD2 C2orf76 C3orf62 C8orf76 CABIN1 CABLES2 CACNA1E CACNA2D2 CACNG7 CACNG8 CADPS CAMK1D CAMK1G CAMK2A CAMK2G CAMKK1 CASC3 CCAR2 CCDC122 CCDC149 CCDC167 CCDC78 CCDC92 CCDC92B CCDC9B CCT4 CD36 CDC42BPB CDH1 CDH4 CDHR2 CDIP1 CDKL1 CELF1 CELSR3 CEND1 CENPH CEP250 CERK CERS1 CFAP20 CFAP58 CFAP68 CHAC2 CHAF1B CHCHD10 CHD5 CHD6 CHD8 CHRM4 CIART CIC CIITA CIT CIZ1 CKMT2 CLCN6 CLEC14A CLUH CLUL1 CNNM2 CNNM4 CNTNAP5 COLGALT1 COMMD1 COPB1 COPS3 COPS6 COPS7B CORO6 COX7C CPEB1 CRACR2A CRAMP1 CRHR2 CRKL CRLF1 CRTC1 CRY2 CSNK1D CTDSP2 CTIF CTNND2 CTTN CUX1 CWC15 CYFIP1 CYP3A5 CYTH2 DACH2 DAPK1 DBP DCAF1 DCAF7 DCPS DCUN1D2 DDI2 DDX42 DEF6 DELE1 DEMA1 DENND4B DEPDC5 DEXI DGKA DHX33 DHX58 DIAPH1 DIDO1 DIP2C DISP2 DKK2 DLST DMTN DNAAF9 DNAJA4 DNAJC1 DPP6 DPYSL3 DSTYK DTX1 DYNC1H1 DYNLL1 DYNLT2B DYRK3 EEF2K EEIG1 EFR3B EHD3 EIF3A EIF4G1 ELFN2 ELMO1 EMC1 EMC4 EMX1 ENO2 ENTREP3 EP400 EPB41L1 EPHB1 EPSTI1 ERLIN1 ERMAP ERVW-1 ESYT1 ETV1 FAIM2 FAM110B FAM117B FAM168A FAM171A1 FAM171B FAM184B FAM193A FARP1 FASN FBXL18 FBXO31 FBXO32 FBXO41 FBXO7 FGD2 FHDC1 FKBP5 FLCN FMN2 FOXJ2 FOXK1 FOXO3 FOXP4 FRMD4A FRMPD3 FUCA1 FUS GABPB1 GALNT16 GATAD2B GBF1 GDF10 GDPD2 GEMIN4 GEMIN5 GFAP GFPT2 GGA2 GIGYF1 GIMAP6 GIT2 GLB1L2 GNA12 GNAL GNL3L GNPAT GOLGA6L9 GOLGA7B GON4L GPATCH4 GPC4 GPR176 GPR179 GPR18 GPR83 GREB1 GRIK5 GRIP1 GRM1 GRM3 GRM5 GSDME GSE1 H2AC8 H2BC4 H4C6 HAUS1 HBEGF HCFC1 HCLS1 HDAC4 HECTD3 HECW1 HERC2 HERPUD1 HHAT HIGD1B HIKESHI HIPK1 HIPK4 HLA-C HMBOX1 HMCES HMG20A HNMT HPS1 HSBP1 HSPA5 HSPE1 HTR1E HUS1 HUWE1 ID1 IDS IER5 IFFO2 IFI44 IFRD2 IFT172 IFT43 IGF1R IL10RA IL17RA INPP1 IP6K1 IQSEC1 IRF7 IRS1 IRS2 ISY1 ITGB4 ITPR1 ITSN1 IVD JAK1 JAK3 JARID2 JHY JMJD6 JPH1 JRK JTB KANSL3 KAT2A KAT6A KCNAB2 KCNC1 KCNC3 KCND3 KCNH4 KCNIP1 KCNIP2 KCNJ13 KCNJ5 KCNK2 KCNK9 KCNS1 KCTD1 KCTD21 KDM2A KDM2B KDM3B KDM4A KDM4B KIAA0408 KIAA1217 KIAA1671 KIF1A KIF1B KIF26B KIF5A KLC2 KLHL11 KLHL29 KMT2A KNDC1 KSR2 KY LAMB3 LAMC3 LANCL3 LARP1 LARP4B LARP6 LCAT LDAH LGI3 LIPT1 LMF2 LMLN LOC102724159 LOC122539214 LONRF3 LPIN1 LRP1 LRRC32 LRRK1 LRRN3 LRSAM1 LSM1 LSM3 LTBP3 LTBR LYPD1 LYPD5 LZTS1 LZTS3 MACF1 MADD MAFB MAGEL2 MAK MAML1 MAN1C1 MAP10 MAP1A MAP1LC3B MAP1S MAP2K3 MAP3K12 MAP3K14 MAPK12 MAPK13 MAPRE3 MARCHF1 MARF1 MAST3 MAT2A MCF2L MCF2L2 MCM3AP MDC1 MECP2 MED15 MED31 MEF2A MEF2D MEGF11 MEGF8 MFHAS1 MFN2 MGAT5B MGRN1 MGST3 MIDEAS MKNK2 MLF1 MLLT6 MNT MORC2 MPRIP MRPL13 MRPL3 MRPS18C MRPS6 MRTFA MSH4 MTG2 MTHFD1 MTHFD1L MTMR1 MTMR3 MTMR4 MTSS2 MTUS2 MUC20 MX2 MYH14 MYO15A MYOM2 MYRIP MYT1 NAA80 NACC2 NALCN NANOS1 NARF NAT10 NATD1 NBPF1 NBPF3 NCKIPSD NCOA2 NDUFA12 NDUFB3 NDUFB8 NDUFS5 NEFH NEFM NEK11 NEK6 NEUROD6 NFE2L1 NFIC NHSL3 NIM1K NIPA2 NISCH NLGN2 NOL6 NOMO2 NOPCHAP1 NOS1 NOS1AP NOSTRIN NPTX1 NR1D1 NR1D2 NREP NRF1 NRG2 NSDHL NT5C1A NUDCD3 NUDT2 NUMA1 NUMBL NUP62 NUP93 OGDH OGDHL OPRL1 OSBP OTUD1 OTUD7A OVGP1 P3H1 PANX2 PARVB PATZ1 PCDHA6 PCDHA7 PCDHA8 PCDHB11 PCDHB3 PCDHB6 PCDHB8 PCDHGA4 PCDHGA6 PCDHGA9 PCNT PCYOX1L PDCD11 PDE1B PDE1C PDE4A PDE6D PDIA6 PDP2 PDPK1 PDPN PDXK PDZD2 PDZRN3 PECR PEG3 PER1 PER2 PER3 PEX11A PFAS PFDN4 PFKFB3 PGPEP1 PGR PHACTR3 PHEX PHF7 PHF8 PHKG1 PI4KA PIGH PIP4K2C PITPNM2 PLCB2 PLCD3 PLEC PLEKHA6 PLIN4 PLPPR1 PML POLDIP3 POLQ POLR1A POLR1H POLR2A POLR2K POLRMT POM121C POMZP3 POR POU2F2 PPARD PPARGC1B PPFIA4 PPIL3 PPP1R10 PPP1R16B PPP2R5A PPTC7 PRDM8 PRKCA PRKCQ PRKDC PRPF31 PRPF8 PRR16 PRR29 PRRC2B PRRC2C PRSS51 PSMA6 PSMC5 PSMD11 PSMD7 PSMF1 PTCH1 PTCH2 PTH2R PTK2B PTPN14 PTPN20 PTPN21 PTPN23 PTS PTTG1 PWWP3B PYROXD2 RAB36 RAB3IL1 RAB5B RAB6B RABEP2 RAD51AP2 RAD54L2 RAI1 RANBP10 RASD1 RASD2 RBBP5 RBFOX3 RBIS RBM14 RCC1L RCN3 RCOR1 RCSD1 RET RGP1 RGS19 RHEBL1 RIC1 RIIAD1 RIMS3 RIN1 RNF115 RNF139 RNF157 RNF168 RNF208 RNF24 RNF26 RNFT2 RPA1 RPA3 RPAP1 RPL17 RPL23 RPL23A RPL26L1 RPL30 RPL34 RPL35A RPLP1 RPRD2 RPS10 RPS13 RPS15A RRP12 RSU1 RTL1 RTL10 RTL5 RUBCN RUNDC1 RXRA SAFB SAFB2 SALL2 SAMD4A SAMD4B SAPCD2 SART3 SBSPON SCARA3 SCN5A SCRT1 SCUBE3 SDC3 SDF2L1 SDHAF2 SEC11C SEC14L1 SEC16A SEC61B SELENOK SELENON SEMA4F SEPTIN3 SETD1B SETD5 SEZ6L SF3A1 SF3B3 SF3B6 SH2B1 SH3RF2 SHANK3 SHC3 SHE SHH SHLD1 SIAH3 SIDT1 SIK2 SIN3A SIN3B SIPA1L1 SIPA1L3 SIRAL1 SIRPA SIRT4 SIX4 SKI SLC12A5 SLC12A6 SLC22A25 SLC24A1 SLC24A4 SLC29A1 SLC35F2 SLC37A4 SLC39A8 SLC41A1 SLC51A SLC67A1 SLC68A1 SLC7A8 SLC9A1 SLC9A7 SMAD3 SMARCA4 SMG7 SMG9 SMIM26 SMOC1 SNAPC4 SND1 SNRNP200 SNX11 SNX33 SON SORL1 SOWAHB SOX11 SPAG5 SPATA2 SPECC1L SPEN SPHKAP SPON2 SPR SPTAN1 SPTBN1 SRC SRD5A3 SREBF2 SRGAP2 SRP68 SRPRA SRPX2 SRRM2 SRRM4 SSH1 STAC2 STARD3NL STBD1 STK26 STK35 STX1B SULF2 SUPT6H SURF1 SVBP SYN3 SYNE1 SYNM SYNRG TACC2 TACC3 TACR1 TAPBP TARS2 TBC1D13 TBC1D24 TBC1D2B TBCCD1 TBCD TBL1X TBX3 TDP1 TEF TENT4A TEP1 TFAP4 THEM6 THOC5 THRAP3 TIAM1 TICAM1 TIE1 TLE3 TM2D1 TMCC2 TMEM109 TMEM127 TMEM130 TMEM132E TMEM143 TMEM145 TMEM14B TMEM164 TMEM187 TMEM231 TMEM254 TMEM255A TMEM268 TMEM50B TMEM60 TMEM63C TMEM9B TMIGD3 TMPRSS11D TNIP1 TNKS TNPO2 TNPO3 TNR TNRC18 TNRC6A TNRC6B TOB2 TOMM5 TOP1MT TOP3A TPH2 TRA2A TRAK1 TRAPPC9 TRERF1 TRIM14 TRIM16 TRIM25 TRIM3 TRIM4 TRIM45 TRIT1 TRMT6 TRPA1 TRPM2 TSC1 TSC2 TSFM TTBK1 TUB TXNL4A U2AF1L4 UBA1 UBAP2L UBE2O UBE3B UBR4 UBR5 ULK1 UNC5A UNK UNKL UPF1 UQCC5 URB1 USB1 USP2 USP20 USP4 UTP11 VAC14 VAMP1 VASN VAX1 VPS13D VPS39 VPS53 VWA2 VWDE WARS1 WASHC3 WDR27 WDR31 WDR37 WDR91 WHAMM WIPF2 WIPF3 WIPI1 WNK2 WWP2 XAB2 XKR6 XRRA1 YEATS2 YLPM1 ZBED8 ZBTB16 ZBTB4 ZBTB7A ZBTB8B ZC3H3 ZC3H4 ZCCHC14 ZCWPW1 ZDHHC4 ZER1 ZFAND2A ZFAND3 ZFHX2 ZFP92 ZFPM2 ZFYVE1 ZFYVE28 ZHX3 ZKSCAN3 ZMIZ1 ZMIZ2 ZMYM3 ZNF132 ZNF142 ZNF213 ZNF257 ZNF275 ZNF318 ZNF319 ZNF384 ZNF398 ZNF417 ZNF425 ZNF43 ZNF496 ZNF512B ZNF516 ZNF582 ZNF592 ZNF69 ZNF8 ZNF831 ZSCAN20 ZZEF1

Column: Table_1.XLSX-Table_S6-Ensembl
Genes (1001): AARS1 ABCG2 ABCG4 ABHD17C ABHD2 ABHD3 ABLIM2 ABLIM3 ABR ABTB1 ACACA ACLY ACOT1 ACOX3 ACSL5 ACTN1 ACTR5 ACVR1B ACVR2B ADARB2 ADCY1 ADCY8 ADCY9 ADCYAP1R1 ADNP ADRA1A ADTRP AGAP1 AGMAT AGO1 AGO4 AGPAT3 AHNAK2 AIFM3 AIMP2 AKAP1 AKAP7 AKAP8 AKNA ALKBH5 AMER1 AMIGO1 AMN1 AMOT AMZ1 ANGEL1 ANK1 ANK2 ANKDD1A ANKFY1 ANKRD11 ANKRD35 ANKRD62 ANXA11 ANXA3 APBA1 APLF APOL3 ARG2 ARHGAP24 ARHGAP26 ARHGAP32 ARHGAP35 ARHGAP39 ARHGAP9 ARHGEF11 ARHGEF17 ARHGEF2 ARNT2 ARPC3 ASPNAT ASTN1 ASTN2 ASXL1 ATF5 ATN1 ATP1A1 ATP2B4 ATP5MK ATP5PF ATP9A B3GALT2 B4GALNT1 BAHD1 BAIAP2L2 BAIAP3 BAZ2A BCL2 BCL6 BEND3 BHLHE40 BHLHE41 BLTP2 BLTP3A BMAL1 BORCS5 BRCC3 BRD1 BRD2 BRD3 BRD8 BRINP3 BTBD2 BTN3A3 C17orf107 C17orf113 C1QBP C1QTNF3 C20orf96 C2CD2 C2orf76 C3orf62 C8orf76 CABIN1 CABLES2 CACNA1E CACNA2D2 CACNG7 CACNG8 CADPS CAMK1D CAMK1G CAMK2A CAMK2G CAMKK1 CASC3 CCAR2 CCDC122 CCDC149 CCDC167 CCDC78 CCDC92 CCDC92B CCDC9B CCT4 CD36 CDC42BPB CDH1 CDH4 CDHR2 CDIP1 CDKL1 CELF1 CELSR3 CEND1 CENPH CEP250 CERK CERS1 CFAP20 CFAP58 CFAP68 CHAC2 CHAF1B CHCHD10 CHD5 CHD6 CHD8 CHRM4 CIART CIC CIITA CIT CIZ1 CKMT2 CLCN6 CLEC14A CLUH CLUL1 CNNM2 CNNM4 CNTNAP5 COLGALT1 COMMD1 COPB1 COPS3 COPS6 COPS7B CORO6 COX7C CPEB1 CRACR2A CRAMP1 CRHR2 CRKL CRLF1 CRTC1 CRY2 CSNK1D CTDSP2 CTIF CTNND2 CTTN CUX1 CWC15 CYFIP1 CYP3A5 CYTH2 DACH2 DAPK1 DBP DCAF1 DCAF7 DCPS DCUN1D2 DDI2 DDX42 DEF6 DELE1 DEMA1 DENND4B DEPDC5 DEXI DGKA DHX33 DHX58 DIAPH1 DIDO1 DIP2C DISP2 DKK2 DLST DMTN DNAAF9 DNAJA4 DNAJC1 DPP6 DPYSL3 DSTYK DTX1 DYNC1H1 DYNLL1 DYNLT2B DYRK3 EEF2K EEIG1 EFR3B EHD3 EIF3A EIF4G1 ELFN2 ELMO1 EMC1 EMC4 EMX1 ENO2 ENTREP3 EP400 EPB41L1 EPHB1 EPSTI1 ERLIN1 ERMAP ERVW-1 ESYT1 ETV1 FAIM2 FAM110B FAM117B FAM168A FAM171A1 FAM171B FAM184B FAM193A FARP1 FASN FBXL18 FBXO31 FBXO32 FBXO41 FBXO7 FGD2 FHDC1 FKBP5 FLCN FMN2 FOXJ2 FOXK1 FOXO3 FOXP4 FRMD4A FRMPD3 FUCA1 FUS GABPB1 GALNT16 GATAD2B GBF1 GDF10 GDPD2 GEMIN4 GEMIN5 GFAP GFPT2 GGA2 GIGYF1 GIMAP6 GIT2 GLB1L2 GNA12 GNAL GNL3L GNPAT GOLGA6L9 GOLGA7B GON4L GPATCH4 GPC4 GPR176 GPR179 GPR18 GPR83 GREB1 GRIK5 GRIP1 GRM1 GRM3 GRM5 GSDME GSE1 H2AC8 H2BC4 H4C6 HAUS1 HBEGF HCFC1 HCLS1 HDAC4 HECTD3 HECW1 HERC2 HERPUD1 HHAT HIGD1B HIKESHI HIPK1 HIPK4 HLA-C HMBOX1 HMCES HMG20A HNMT HPS1 HSBP1 HSPA5 HSPE1 HTR1E HUS1 HUWE1 ID1 IDS IER5 IFFO2 IFI44 IFRD2 IFT172 IFT43 IGF1R IL10RA IL17RA INPP1 IP6K1 IQSEC1 IRF7 IRS1 IRS2 ISY1 ITGB4 ITPR1 ITSN1 IVD JAK1 JAK3 JARID2 JHY JMJD6 JPH1 JRK JTB KANSL3 KAT2A KAT6A KCNAB2 KCNC1 KCNC3 KCND3 KCNH4 KCNIP1 KCNIP2 KCNJ13 KCNJ5 KCNK2 KCNK9 KCNS1 KCTD1 KCTD21 KDM2A KDM2B KDM3B KDM4A KDM4B KIAA0408 KIAA1217 KIAA1671 KIF1A KIF1B KIF26B KIF5A KLC2 KLHL11 KLHL29 KMT2A KNDC1 KSR2 KY LAMB3 LAMC3 LANCL3 LARP1 LARP4B LARP6 LCAT LDAH LGI3 LIPT1 LMF2 LMLN LOC102724159 LOC122539214 LONRF3 LPIN1 LRP1 LRRC32 LRRK1 LRRN3 LRSAM1 LSM1 LSM3 LTBP3 LTBR LYPD1 LYPD5 LZTS1 LZTS3 MACF1 MADD MAFB MAGEL2 MAK MAML1 MAN1C1 MAP10 MAP1A MAP1LC3B MAP1S MAP2K3 MAP3K12 MAP3K14 MAPK12 MAPK13 MAPRE3 MARCHF1 MARF1 MAST3 MAT2A MCF2L MCF2L2 MCM3AP MDC1 MECP2 MED15 MED31 MEF2A MEF2D MEGF11 MEGF8 MFHAS1 MFN2 MGAT5B MGRN1 MGST3 MIDEAS MKNK2 MLF1 MLLT6 MNT MORC2 MPRIP MRPL13 MRPL3 MRPS18C MRPS6 MRTFA MSH4 MTG2 MTHFD1 MTHFD1L MTMR1 MTMR3 MTMR4 MTSS2 MTUS2 MUC20 MX2 MYH14 MYO15A MYOM2 MYRIP MYT1 NAA80 NACC2 NALCN NANOS1 NARF NAT10 NATD1 NBPF1 NBPF3 NCKIPSD NCOA2 NDUFA12 NDUFB3 NDUFB8 NDUFS5 NEFH NEFM NEK11 NEK6 NEUROD6 NFE2L1 NFIC NHSL3 NIM1K NIPA2 NISCH NLGN2 NOL6 NOPCHAP1 NOS1 NOS1AP NOSTRIN NPTX1 NR1D1 NR1D2 NREP NRF1 NRG2 NSDHL NT5C1A NUDCD3 NUDT2 NUMA1 NUMBL NUP62 NUP93 OGDH OGDHL OPRL1 OSBP OTUD1 OTUD7A OVGP1 P3H1 PANX2 PARVB PATZ1 PCDHA6 PCDHA7 PCDHA8 PCDHB11 PCDHB3 PCDHB6 PCDHB8 PCDHGA4 PCDHGA6 PCDHGA9 PCNT PCYOX1L PDCD11 PDE1B PDE1C PDE4A PDE6D PDIA6 PDP2 PDPK1 PDPN PDXK PDZD2 PDZRN3 PECR PEG3 PER1 PER2 PER3 PEX11A PFAS PFDN4 PFKFB3 PGPEP1 PGR PHACTR3 PHEX PHF7 PHF8 PHKG1 PI4KA PIGH PIP4K2C PITPNM2 PLCB2 PLCD3 PLEC PLEKHA6 PLIN4 PLPPR1 PML POLDIP3 POLQ POLR1A POLR1H POLR2A POLR2K POLRMT POM121C POMZP3 POR POU2F2 PPARD PPARGC1B PPFIA4 PPIL3 PPP1R10 PPP1R16B PPP2R5A PPTC7 PRDM8 PRKCA PRKCQ PRKDC PRPF31 PRPF8 PRR16 PRR29 PRRC2C PRSS51 PSMA6 PSMC5 PSMD11 PSMD7 PSMF1 PTCH1 PTCH2 PTH2R PTK2B PTPN14 PTPN20 PTPN21 PTPN23 PTS PTTG1 PWWP3B PYROXD2 RAB36 RAB3IL1 RAB5B RAB6B RABEP2 RAD51AP2 RAD54L2 RAI1 RANBP10 RASD1 RASD2 RBBP5 RBFOX3 RBIS RBM14 RCC1L RCN3 RCOR1 RCSD1 RET RGP1 RGS19 RHEBL1 RIC1 RIIAD1 RIMS3 RIN1 RNF115 RNF139 RNF157 RNF168 RNF208 RNF24 RNF26 RNFT2 RPA1 RPA3 RPAP1 RPL17 RPL23 RPL23A RPL26L1 RPL30 RPL34 RPL35A RPLP1 RPRD2 RPS10 RPS13 RPS15A RRP12 RSU1 RTL1 RTL10 RTL5 RUBCN RUNDC1 RXRA SAFB SAFB2 SALL2 SAMD4A SAMD4B SAPCD2 SART3 SBSPON SCARA3 SCN5A SCRT1 SCUBE3 SDC3 SDF2L1 SDHAF2 SEC11C SEC14L1 SEC16A SEC61B SELENOK SELENON SEMA4F SEPTIN3 SETD1B SETD5 SEZ6L SF3A1 SF3B3 SF3B6 SH2B1 SH3RF2 SHANK3 SHC3 SHE SHH SHLD1 SIAH3 SIDT1 SIK2 SIN3A SIN3B SIPA1L1 SIPA1L3 SIRAL1 SIRPA SIRT4 SIX4 SKI SLC12A5 SLC12A6 SLC22A25 SLC24A1 SLC24A4 SLC29A1 SLC35F2 SLC37A4 SLC39A8 SLC41A1 SLC51A SLC67A1 SLC68A1 SLC7A8 SLC9A1 SLC9A7 SMAD3 SMARCA4 SMG7 SMG9 SMIM26 SMOC1 SNAPC4 SND1 SNRNP200 SNX11 SNX33 SON SORL1 SOWAHB SOX11 SPAG5 SPATA2 SPECC1L SPEN SPHKAP SPON2 SPR SPTAN1 SPTBN1 SRC SRD5A3 SREBF2 SRGAP2 SRP68 SRPRA SRPX2 SRRM2 SRRM4 SSH1 STAC2 STARD3NL STBD1 STK26 STK35 STX1B SULF2 SUPT6H SURF1 SVBP SYN3 SYNE1 SYNM SYNRG TACC2 TACC3 TACR1 TAPBP TARS2 TBC1D13 TBC1D24 TBC1D2B TBCCD1 TBCD TBL1X TBX3 TDP1 TEF TENT4A TEP1 TFAP4 THEM6 THOC5 THRAP3 TIAM1 TICAM1 TIE1 TLE3 TM2D1 TMCC2 TMEM109 TMEM127 TMEM130 TMEM132E TMEM143 TMEM145 TMEM14B TMEM164 TMEM187 TMEM231 TMEM254 TMEM255A TMEM268 TMEM50B TMEM60 TMEM63C TMEM9B TMIGD3 TMPRSS11D TNIP1 TNKS TNPO2 TNPO3 TNR TNRC18 TNRC6A TNRC6B TOB2 TOMM5 TOP1MT TOP3A TPH2 TRA2A TRAK1 TRAPPC9 TRERF1 TRIM14 TRIM16 TRIM25 TRIM3 TRIM4 TRIM45 TRIT1 TRMT6 TRPA1 TRPM2 TSC1 TSC2 TSFM TTBK1 TUB TXNL4A U2AF1L4 UBA1 UBAP2L UBE2O UBE3B UBR4 UBR5 ULK1 UNC5A UNK UNKL UPF1 UQCC5 URB1 USB1 USP2 USP20 USP4 UTP11 VAC14 VAMP1 VASN VAX1 VPS13D VPS39 VPS53 VWA2 VWDE WARS1 WASHC3 WDR27 WDR31 WDR37 WDR91 WHAMM WIPF2 WIPF3 WIPI1 WNK2 WWP2 XAB2 XKR6 XRRA1 YEATS2 YLPM1 ZBED8 ZBTB16 ZBTB4 ZBTB7A ZBTB8B ZC3H3 ZC3H4 ZCCHC14 ZCWPW1 ZDHHC4 ZER1 ZFAND2A ZFAND3 ZFHX2 ZFP92 ZFPM2 ZFYVE1 ZFYVE28 ZHX3 ZKSCAN3 ZMIZ1 ZMIZ2 ZMYM3 ZNF132 ZNF142 ZNF213 ZNF257 ZNF275 ZNF318 ZNF319 ZNF384 ZNF398 ZNF417 ZNF425 ZNF43 ZNF496 ZNF512B ZNF516 ZNF582 ZNF592 ZNF69 ZNF8 ZNF831 ZSCAN20 ZZEF1

Column: Table_1.XLSX-Table_S8-Symbols
Genes (649): ABCA8 ABCD4 ABHD17C ABLIM3 ACACA ACAD10 ACADL ACOT11 ACSS1 ACVR1 ADA ADAM20 ADCYAP1R1 ADGRG1 AFAP1 AFG3L2 AGBL4 AGK AGO2 AGPAT4 AHNAK2 AKAP8 ALDH5A1 ALG11 ALMS1 AMN1 ANKDD1A ANKFY1 ANKRD33B ANO4 AOPEP ARHGAP10 ARHGAP24 ARHGEF10 ARMCX5 ARNT2 ARPC5L ARSG ASTE1 ATF4 ATIC ATP1B2 ATP2B4 ATP6V1G1 ATP7B ATP8A2 AUH B3GALT6 BCAM BCL2L11 BECN1 BEND6 BEX4 BFSP1 BGN BMAL1 BRINP2 BRK1 BTAF1 C1QBP C1QTNF6 C1orf115 C2CD3 C4A C6orf163 CA10 CACNA1E CALR CAPRIN2 CAT CAV1 CBFA2T3 CCDC180 CCDC25 CCDC59 CCDC9B CCNK CD163L1 CDC26 CDH26 CDH3 CDKAL1 CEMIP2 CENPH CEP152 CEP89 CERS5 CFAP90 CFAP92 CGN CHAF1B CHCHD4 CHCHD7 CHMP1B CHRM2 CHRM4 CHRM5 CHST6 CIART CLSPN CLSTN2 CLUL1 CNBP CNDP1 COA7 COL25A1 COL4A3 COL4A5 COL6A6 COPG2 COX18 CPNE4 CRAMP1 CRB2 CRIM1 CSNK1A1 CSPG5 CTNND2 CTNS CTSL CUBN CYTH1 DAB2 DAP DBNDD2 DBP DCLK2 DCTN5 DDX10 DENND2B DEXI DFFA DGKG DHCR24 DIP2C DNAAF9 DNAH11 DNAJC8 DNASE1 DPYSL3 DRC11 DSEL DTX2 DUSP11 DUSP18 EAPP EBNA1BP2 ECHDC2 EDC3 EFHC1 ELMOD3 ELN EMC4 ENTPD2 ENTREP3 EP400 EPB41L4A EPG5 EPHB1 EPHX1 EPOP EPSTI1 ERLIN1 ERP29 ESR1 FAAH2 FAM117B FAM120A FAM153A FAM227A FAM76A FARP1 FASN FBF1 FBLN1 FBXO34 FDXR FEN1 FGFR1 FHDC1 FJX1 FLNA FMN2 FNDC5 FOLH1 FYRD1 FZD7 GALNT16 GAP43 GCK GDPD2 GEMIN4 GFAP GGT5 GJC2 GLRA2 GNA12 GNRHR GOLGA1 GPC4 GPHN GPKOW GPR107 GPR37 GPR62 GRIK2 GRIN3A GRM7 H1-3 H4C2 H4C6 HAPLN1 HAX1 HDAC4 HDGF HDGFL3 HELB HEMK2 HIRIP3 HIVEP3 HMBOX1 HMGB3 HOMER2 HSPA1B HSPA9 HSPG2 HTT HYLS1 IDH3A IFT20 IKBKB IKZF4 INSYN2A IPO9 IQSEC1 ITGA7 ITGB4 JPH1 JPT2 KANSL1 KANSL3 KCNA3 KCND1 KCNIP4 KCNJ5 KDM4C KHNYN KIAA0319 KIAA1671 KIAA1755 KIAA2012 KLHDC8A KLK6 KLRG1 KMT2C LAMA4 LCAT LDAH LDLR LIPA LIPT1 LLGL1 LLGL2 LMO4 LOC102724159 LOC122539214 LRP1 LRP2 LRRC55 LSS LYST MACF1 MACROH2A2 MAK MAMDC4 MAP10 MAP2K3 MAP2K5 MARCHF9 MCM4 METTL21A METTL2B MICA MINAR1 MKRN1 MKRN2 MLXIP MMD2 MOCS3 MPDZ MPV17L2 MRFAP1L2 MROH7 MRPL3 MRPL51 MRPS23 MSANTD3 MSH4 MTHFD1L MTMR11 MTMR3 MTTP MUC20 MX1 MYO18A MYORG MYRIP NACC2 NAV1 NBEAL1 NBPF3 NCBP2AS2 NCK2 NDRG3 NDST1 NDUFAF1 NDUFS2 NEK6 NFATC1 NFATC2 NFATC4 NFXL1 NIM1K NINL NIPA2 NOG NOL7 NOX4 NPIPB4 NPM1 NPR3 NR1D1 NRCAM NRP2 NRXN1 NTN1 NTPCR NTRK3 NUB1 NUDT10 NUDT11 NUMBL NUP188 NXPH2 NYNRIN OLA1 OPRL1 OPTN OSBP OSBPL1A OSTF1 OTUD4 OVCH1 OVGP1 PACRG PAN2 PARM1 PCBP3 PCDH19 PCDHA13 PCDHB10 PCDHB11 PCDHGA1 PCDHGA11 PCDHGA4 PCDHGA6 PCDHGA7 PCDHGA8 PCDHGA9 PCDHGB1 PCDHGB3 PCDHGB4 PCDHGB5 PCDHGB6 PCDHGB7 PCDHGC3 PCNA PCSK6 PCYOX1L PDCD6 PDIA6 PDP2 PDPN PDZRN3 PEAK1 PEBP1 PER1 PER2 PER3 PES1 PFKFB3 PHB2 PHF19 PHF23 PHKG1 PHYKPL PIEZO1 PJA1 PLA2G4C PLCD3 PLD2 PLEKHA7 PLEKHH2 PLEKHM1 PLIN4 PLK2 PLXNB1 POGLUT2 POLE3 POU5F2 PPARGC1B PPIL3 PPM1G PPP2R1B PPP2R2B PPP3CC PRCD PRDM1 PRELID1 PRELID3A PREX1 PRKCA PRKD1 PRPF18 PRPS2 PRR12 PRR5L PRXL2A PSD2 PSMC1 PSMD7 PSMG4 PSPC1 PTCH1 PTPRH PTTG1 PYROXD2 PZP QRICH2 RAD52 RALGAPA2 RAMAC RANBP1 RANBP10 RASGRP3 RASSF3 RAVER1 RBM14 RBM24 RBM3 RERE RFC3 RGMB RHEB RNASEH1 RNF115 RNF213 RNF25 RNLS RNPEPL1 ROPN1B RPL6 RPL7L1 RSKR RSPH1 RSRP1 RYR1 RYR3 S100A1 S1PR5 SAC3D1 SAMD4A SARS1 SCD SCUBE2 SDK2 SDS SDSL SEMA5A SEPTIN6 SERPINF1 SETD1B SEZ6 SEZ6L SGCG SH3BP2 SH3RF3 SH3TC2 SHANK2 SHC4 SIDT1 SIM2 SIRPA SIRT5 SLC12A4 SLC13A3 SLC22A4 SLC22A5 SLC25A4 SLC29A3 SLC45A4 SLC49A4 SLC4A1AP SLC51A SLC5A11 SLC60A2 SLC8A3 SLC9A8 SLIT3 SMAD3 SMG1 SNRPA1 SNX33 SORCS2 SOWAHB SPATA2 SPATA31G1 SPECC1L SPIN4 SPON2 SPOP SPRY1 SPRY2 SRRD SSBP1 ST3GAL1 ST6GAL2 STEAP1B STX3 SULT4A1 SUMO2 SUMO3 SYNC SYNE3 SYNJ2 SYNRG SYVN1 TADA2A TANC1 TAS2R3 TASP1 TBC1D22B TBC1D2B TBL1X TCEAL2 TENM3 TEP1 TERF2IP TF THADA THBS2 TIMCC TIMM23 TIMMDC1 TIMP1 TIMP2 TLE3 TLN1 TMCO6 TMEM106A TMEM125 TMEM132B TMEM150C TMEM164 TMEM200C TMEM204 TMEM235 TMEM273 TMEM63A TMPRSS11D TNFAIP2 TNFSF9 TNS1 TOR1A TOX TPCN1 TPP1 TRERF1 TRIM67 TRIP4 TRMT6 TRMT61B TSLIG1 TSPAN3 TSPYL2 TTC19 TTC28 TTI1 TTN UGT8 URB1 USP21 USP28 UTP11 VASH2 VDAC1 VPS13D VSTM2A VWA3A VWDE WBP2NL WDFY3 WDR27 WDR76 WIPF3 WNT2 XPO5 XRCC6 XRRA1 XYLT1 YJU2 ZBTB24 ZBTB40 ZCCHC17 ZCCHC2 ZFAND3 ZFHX2 ZFHX3 ZFYVE19 ZFYVE26 ZIK1 ZKSCAN3 ZMAT2 ZMAT4 ZMIZ1 ZNF132 ZNF226 ZNF235 ZNF257 ZNF528 ZNF543 ZNF547 ZNF549 ZNF567 ZNF582 ZNF587B ZNF594 ZNF607 ZNF618 ZNF630 ZNF70 ZNF71 ZNF821 ZNF831 ZNF846 ZPR1 ZRANB1 ZSCAN20 ZSCAN32

Column: Table_1.XLSX-Table_S8-Ensembl
Genes (648): ABCA8 ABCD4 ABHD17C ABLIM3 ACACA ACAD10 ACADL ACOT11 ACSS1 ACVR1 ADA ADAM20 ADCYAP1R1 ADGRG1 AFAP1 AFG3L2 AGBL4 AGK AGO2 AGPAT4 AHNAK2 AKAP8 ALDH5A1 ALG11 ALMS1 AMN1 ANKDD1A ANKFY1 ANKRD33B ANO4 AOPEP ARHGAP10 ARHGAP24 ARHGEF10 ARMCX5 ARNT2 ARPC5L ARSG ASTE1 ATF4 ATIC ATP1B2 ATP2B4 ATP6V1G1 ATP7B ATP8A2 AUH B3GALT6 BCAM BCL2L11 BECN1 BEND6 BEX4 BFSP1 BGN BMAL1 BRINP2 BRK1 BTAF1 C1QBP C1QTNF6 C1orf115 C2CD3 C4A C6orf163 CA10 CACNA1E CALR CAPRIN2 CAT CAV1 CBFA2T3 CCDC180 CCDC25 CCDC59 CCDC9B CCNK CD163L1 CDC26 CDH26 CDH3 CDKAL1 CEMIP2 CENPH CEP152 CEP89 CERS5 CFAP90 CFAP92 CGN CHAF1B CHCHD4 CHCHD7 CHMP1B CHRM2 CHRM4 CHRM5 CHST6 CIART CLSPN CLSTN2 CLUL1 CNBP CNDP1 COA7 COL25A1 COL4A3 COL4A5 COL6A6 COPG2 COX18 CPNE4 CRAMP1 CRB2 CRIM1 CSNK1A1 CSPG5 CTNND2 CTNS CTSL CUBN CYTH1 DAB2 DAP DBNDD2 DBP DCLK2 DCTN5 DDX10 DENND2B DEXI DFFA DGKG DHCR24 DIP2C DNAAF9 DNAH11 DNAJC8 DNASE1 DPYSL3 DRC11 DSEL DTX2 DUSP11 DUSP18 EAPP EBNA1BP2 ECHDC2 EDC3 EFHC1 ELMOD3 ELN EMC4 ENTPD2 ENTREP3 EP400 EPB41L4A EPG5 EPHB1 EPHX1 EPOP EPSTI1 ERLIN1 ERP29 ESR1 FAAH2 FAM117B FAM120A FAM153A FAM227A FAM76A FARP1 FASN FBF1 FBLN1 FBXO34 FDXR FEN1 FGFR1 FHDC1 FJX1 FLNA FMN2 FNDC5 FOLH1 FYRD1 FZD7 GALNT16 GAP43 GCK GDPD2 GEMIN4 GFAP GGT5 GJC2 GLRA2 GNA12 GNRHR GOLGA1 GPC4 GPHN GPKOW GPR107 GPR37 GPR62 GRIK2 GRIN3A GRM7 H1-3 H4C2 H4C6 HAPLN1 HAX1 HDAC4 HDGF HDGFL3 HELB HEMK2 HIRIP3 HIVEP3 HMBOX1 HMGB3 HOMER2 HSPA1B HSPA9 HSPG2 HTT HYLS1 IDH3A IFT20 IKBKB IKZF4 INSYN2A IPO9 IQSEC1 ITGA7 ITGB4 JPH1 JPT2 KANSL1 KANSL3 KCNA3 KCND1 KCNIP4 KCNJ5 KDM4C KHNYN KIAA0319 KIAA1671 KIAA1755 KIAA2012 KLHDC8A KLK6 KLRG1 KMT2C LAMA4 LCAT LDAH LDLR LIPA LIPT1 LLGL1 LLGL2 LMO4 LOC102724159 LOC122539214 LRP1 LRP2 LRRC55 LSS LYST MACF1 MACROH2A2 MAK MAMDC4 MAP10 MAP2K3 MAP2K5 MARCHF9 MCM4 METTL21A METTL2B MICA MINAR1 MKRN1 MKRN2 MLXIP MMD2 MOCS3 MPDZ MPV17L2 MRFAP1L2 MROH7 MRPL3 MRPL51 MRPS23 MSANTD3 MSH4 MTHFD1L MTMR11 MTMR3 MTTP MUC20 MX1 MYORG MYRIP NACC2 NAV1 NBEAL1 NBPF3 NCBP2AS2 NCK2 NDRG3 NDST1 NDUFAF1 NDUFS2 NEK6 NFATC1 NFATC2 NFATC4 NFXL1 NIM1K NINL NIPA2 NOG NOL7 NOX4 NPIPB4 NPM1 NPR3 NR1D1 NRCAM NRP2 NRXN1 NTN1 NTPCR NTRK3 NUB1 NUDT10 NUDT11 NUMBL NUP188 NXPH2 NYNRIN OLA1 OPRL1 OPTN OSBP OSBPL1A OSTF1 OTUD4 OVCH1 OVGP1 PACRG PAN2 PARM1 PCBP3 PCDH19 PCDHA13 PCDHB10 PCDHB11 PCDHGA1 PCDHGA11 PCDHGA4 PCDHGA6 PCDHGA7 PCDHGA8 PCDHGA9 PCDHGB1 PCDHGB3 PCDHGB4 PCDHGB5 PCDHGB6 PCDHGB7 PCDHGC3 PCNA PCSK6 PCYOX1L PDCD6 PDIA6 PDP2 PDPN PDZRN3 PEAK1 PEBP1 PER1 PER2 PER3 PES1 PFKFB3 PHB2 PHF19 PHF23 PHKG1 PHYKPL PIEZO1 PJA1 PLA2G4C PLCD3 PLD2 PLEKHA7 PLEKHH2 PLEKHM1 PLIN4 PLK2 PLXNB1 POGLUT2 POLE3 POU5F2 PPARGC1B PPIL3 PPM1G PPP2R1B PPP2R2B PPP3CC PRCD PRDM1 PRELID1 PRELID3A PREX1 PRKCA PRKD1 PRPF18 PRPS2 PRR12 PRR5L PRXL2A PSD2 PSMC1 PSMD7 PSMG4 PSPC1 PTCH1 PTPRH PTTG1 PYROXD2 PZP QRICH2 RAD52 RALGAPA2 RAMAC RANBP1 RANBP10 RASGRP3 RASSF3 RAVER1 RBM14 RBM24 RBM3 RERE RFC3 RGMB RHEB RNASEH1 RNF115 RNF213 RNF25 RNLS RNPEPL1 ROPN1B RPL6 RPL7L1 RSKR RSPH1 RSRP1 RYR1 RYR3 S100A1 S1PR5 SAC3D1 SAMD4A SARS1 SCD SCUBE2 SDK2 SDS SDSL SEMA5A SEPTIN6 SERPINF1 SETD1B SEZ6 SEZ6L SGCG SH3BP2 SH3RF3 SH3TC2 SHANK2 SHC4 SIDT1 SIM2 SIRPA SIRT5 SLC12A4 SLC13A3 SLC22A4 SLC22A5 SLC25A4 SLC29A3 SLC45A4 SLC49A4 SLC4A1AP SLC51A SLC5A11 SLC60A2 SLC8A3 SLC9A8 SLIT3 SMAD3 SMG1 SNRPA1 SNX33 SORCS2 SOWAHB SPATA2 SPATA31G1 SPECC1L SPIN4 SPON2 SPOP SPRY1 SPRY2 SRRD SSBP1 ST3GAL1 ST6GAL2 STEAP1B STX3 SULT4A1 SUMO2 SUMO3 SYNC SYNE3 SYNJ2 SYNRG SYVN1 TADA2A TANC1 TAS2R3 TASP1 TBC1D22B TBC1D2B TBL1X TCEAL2 TENM3 TEP1 TERF2IP TF THADA THBS2 TIMCC TIMM23 TIMMDC1 TIMP1 TIMP2 TLE3 TLN1 TMCO6 TMEM106A TMEM125 TMEM132B TMEM150C TMEM164 TMEM200C TMEM204 TMEM235 TMEM273 TMEM63A TMPRSS11D TNFAIP2 TNFSF9 TNS1 TOR1A TOX TPCN1 TPP1 TRERF1 TRIM67 TRIP4 TRMT6 TRMT61B TSLIG1 TSPAN3 TSPYL2 TTC19 TTC28 TTI1 TTN UGT8 URB1 USP21 USP28 UTP11 VASH2 VDAC1 VPS13D VSTM2A VWA3A VWDE WBP2NL WDFY3 WDR27 WDR76 WIPF3 WNT2 XPO5 XRCC6 XRRA1 XYLT1 YJU2 ZBTB24 ZBTB40 ZCCHC17 ZCCHC2 ZFAND3 ZFHX2 ZFHX3 ZFYVE19 ZFYVE26 ZIK1 ZKSCAN3 ZMAT2 ZMAT4 ZMIZ1 ZNF132 ZNF226 ZNF235 ZNF257 ZNF528 ZNF543 ZNF547 ZNF549 ZNF567 ZNF582 ZNF587B ZNF594 ZNF607 ZNF618 ZNF630 ZNF70 ZNF71 ZNF821 ZNF831 ZNF846 ZPR1 ZRANB1 ZSCAN20 ZSCAN32
